Paper: PMC8187944
Gene lists read by software from the paper's tables and supplementary files (Rummagene). Names were converted to human gene symbols, whatever the organism studied; row order is not kept.

Column: fphar-12-647591.nxml--Kinase
Caption: 30 protein kinases were evaluated at a concentration of 1.0 μm. As shown in **Table 3**  Kinase spectrum test of Compound 7i at 1 μmPKCaROCK1PDK1PKACαChk1MAPKAPK2MELKCAMK2αCDK2CLK3JNK1ERK2GSK3βIRAK4B-raf
Genes (11): EGFR, ERBB4, FGFR2, FLT3, JAK3, KDR, LCK, MAP3K5, NTRK1, PTK2, SRC

Column: fphar-12-647591.nxml--Kinase_1
Genes (10): BRAF, CDK2, CLK3, IRAK4, MAPK1, MAPK8, MAPKAPK2, MELK, PDK1, ROCK1
